Gene lists read by software from the paper's tables and supplementary files (Rummagene). Names were converted to human gene symbols, whatever the organism studied; row order is not kept.

Genes (73): ADAM10, ADAM17, APC, APH1A, APH1B, AXIN1, CCND1, CIRSR, CREBBP, CSNK1A1, CSNK2A1, CTBP1, CTBP2, CTNNB1, DKK1, DKK2, DLL1, DLL3, DTX1, DTX3L, DTX4, DVL2, DVL3, EP300, FBXW11, FOS, FRAT1, FZD1, GSK3B, HDAC1, HDAC2, HNF1A, JAG1, JAG2, JUN, KAT2A, KAT2B, KREMEN2, LFNG, LRP6, MAML1, MAML2, MAML3, MAP3K7, MAPK1, MAPK3, MFNG, MYC, NCOR2, NCSTN, NEDD4, NKD1, NLK, NOTCH1, NOTCH2, NOTCH3, NOTCH4, NUMB, NUMBL, PPARD, PPP2R5D, PSEN1, PSEN2, PSENEN, RBPJ, RBPJL, RFNG, SNW1, TAB1, TLE1, TLE5, WIF1, WNT1
Column: JCMM-22-4975-s003.docx-0-Table_S1_List_of_genotyped_SNPs_in_the_Notch_pathway_genes
Caption: 75 genes were available from the GWAS genotyping data for the final analysis (Table **S1**)  Click here for additional data file

Genes (17): ADAM10, APC, AXIN1, CREBBP, CTBP1, CTBP2, DKK1, DTX1, HDAC2, KAT2B, MAML2, MAML3, NCOR2, NLK, PSEN1, RBPJL, TLE5
Column: JCMM-22-4975-s003.docx-1-Table_S2_List_of_50_common_SNPs_in_the_Notch_signaling_pathway_genes_found_to_be_associated_with_overall_survival_1
Caption: 75 genes were available from the GWAS genotyping data for the final analysis (Table **S1**)  Click here for additional data file

Paper: PMC6156353
